Paper: PMC4682863
Gene lists read by software from the paper's tables and supplementary files (Rummagene). Names were converted to human gene symbols, whatever the organism studied; row order is not kept.

Column: pone.0145151.s001.xlsx-ProcLabeledCountData_ShareMostR-GeneSymbol
Caption: shows representative gene data. Data for the full panel of genes is located in **S1 Table**  Full gene panel data to supplement Fig 4.(XLSX)  Click here for additional data file
Genes (35): ADORA3, CD274, CD40, CXCL2, ECHDC3, FKBP5, GAPDH, GUSB, HPRT1, IFIH1, IFIT2, IFIT3, IFNG, IL1A, IL1RN, IL6, IRS2, LPL, LTA, NR3C1, OGA, PER1, PFKFB2, PGK1, PTGS2, SOCS3, TAMALIN, TNF, TNFSF15, TPST1, TRAF1, TRAF4, TSC22D3, TUBB, ZBTB16

Column: pone.0145151.s002.xlsx-AllDownData-Gene
Caption: t-tests. Data for all transactivated and transrepressed genes in the panel are located in **S2 Table**  Full gene data to supplement Fig 6, featuring transactivated and transrepressed genes.(XLSX)  Click here for additional data file
Genes (24): CD274, CD40, CXCL2, FKBP5, IFIH1, IFIT2, IFIT3, IFNG, IL1A, IL1RN, IL6, IRS2, LPL, LTA, NFKBIZ, PER1, PTGS2, SOCS3, TAMALIN, TNF, TRAF1, TRAF4, TSC22D3, ZBTB16
